Gene lists read by software from the paper's tables and supplementary files (Rummagene). Names were converted to human gene symbols, whatever the organism studied; row order is not kept.

Genes (29): ANXA1, ATP5PO, COX17, COX7A2, COX7C, GZMA, HINT1, HSP90AA1, LSM3, MRPL22, PFDN5, PSMA4, PSMA6, RBX1, RPL11, RPL21, RPL24, RPL26, RPL31, RPL39, RPS17, RPS24, RPS27, RPS27A, RPS3A, SNRPG, SOD1, TOMM7, UQCRQ
Column: 41065_2022_252_MOESM8_ESM.xlsx-closeness-Unnamed_1
Caption: RPL35A, RPS3A, RPS20 and PFDN5 in males were identified (Fig. 5C, D, Supplementary Data **8**)  Additional file 8: Supplementary Data 8. Degree, MNC, Radiality, Stress and Closeness were used to screen 11 overlapping hub genes in females

Genes (16): CST7, DDIT4, DEFA1, DEFA1B, DEFA3, DEFA4, ELANE, GNLY, IFITM3, LCN2, NKG7, PGGHG, PGLYRP1, PI3, PRF1, PTGDS
Column: 41065_2022_252_MOESM3_ESM.xlsx-维恩图_2022-02-04_22_12_30-Only_Male_up
Caption: We intersected DEGs lists of males and females from dataset GSE6**3**  Additional file 3: Supplementary Data 3. Intersected DEGs lists of males and females

Genes (9): CEBPZ, PPA1, RPL35A, RPL5, RPL7, RPS20, RPS28, RPS4X, SNX2
Column: 41065_2022_252_MOESM3_ESM.xlsx-维恩图_2022-02-04_22_12_30-Only_Male_down
Caption: We intersected DEGs lists of males and females from dataset GSE6**3**  Additional file 3: Supplementary Data 3. Intersected DEGs lists of males and females

Genes (37): AIF1, ATP5ME, ATP6V1D, ATP6V1E1, CASP1, CD3D, CHMP5, CLC, COPS5, COX7A2, COX7B, CWC15, EIF1AY, ERH, FGFBP2, GTF2B, GZMA, LSM1, LY96, MRPL22, MYL12B, MYL6, NDUFB2, NOP10, PSMA6, RBX1, RPF2, RSL24D1, S100P, SEC11A, SF3B6, SLU7, SRP14, TAX1BP1, TEX30, UFC1, WASHC3
Column: 41065_2022_252_MOESM3_ESM.xlsx-维恩图_2022-02-04_22_12_30-Only_Female_down
Caption: We intersected DEGs lists of males and females from dataset GSE6**3**  Additional file 3: Supplementary Data 3. Intersected DEGs lists of males and females

Genes (74): ANXA1, ARPC3, ATP5PF, ATP5PO, ATP6V1G1, CMTM2, COMMD6, COX16, COX17, COX7C, COXFA4, DBI, DNAJA1, DPM1, EIF3E, ENY2, FCER1A, GMFG, GTF2H5, HINT1, HSP90AA1, HSPE1, KLRB1, LDHB, LSM3, MDH1, METAP2, MRPL51, NDUFA1, NDUFB3, NDUFS4, NDUFS5, NSA2, PFDN5, PPIAL4A, PSMA4, PSMC2, RPA3, RPL11, RPL17, RPL21, RPL23, RPL24, RPL26, RPL31, RPL36AL, RPL39, RPS17, RPS24, RPS25, RPS27, RPS27A, RPS27L, RPS3A, RWDD1, S100A12, S100A8, SARNP, SEM1, SLIRP, SNRPG, SOD1, SS18L2, SSB, TBCA, TMA7, TMCO1, TOMM7, TXN, TXNDC17, UQCRH, UQCRHL, UQCRQ, ZMAT2
Column: 41065_2022_252_MOESM3_ESM.xlsx-维恩图_2022-02-04_22_12_30-Male_down_AND_Female_down_NOT_Male_up
Caption: We intersected DEGs lists of males and females from dataset GSE6**3**  Additional file 3: Supplementary Data 3. Intersected DEGs lists of males and females

Genes (101): ANXA1, ARPC3, ATP5PF, ATP5PO, ATP6V1G1, CEBPZ, CMTM2, COMMD6, COX16, COX17, COX7C, COXFA4, CST7, DBI, DDIT4, DEFA1, DEFA1B, DEFA3, DEFA4, DNAJA1, DPM1, EIF3E, ELANE, ENY2, FCER1A, GMFG, GNLY, GTF2H5, HINT1, HSP90AA1, HSPE1, IFITM3, KDM5D, KLRB1, LCN2, LDHB, LSM3, MDH1, METAP2, MRPL51, NDUFA1, NDUFB3, NDUFS4, NDUFS5, NKG7, NSA2, PFDN5, PGGHG, PGLYRP1, PI3, PPA1, PPIAL4A, PRF1, PSMA4, PSMC2, PTGDS, RPA3, RPL11, RPL17, RPL21, RPL23, RPL24, RPL26, RPL31, RPL35A, RPL36AL, RPL39, RPL5, RPL7, RPS17, RPS20, RPS24, RPS25, RPS27, RPS27A, RPS27L, RPS28, RPS3A, RPS4X, RPS4Y1, RWDD1, S100A12, S100A8, SARNP, SEM1, SLIRP, SNRPG, SNX2, SOD1, SS18L2, SSB, TBCA, TMA7, TMCO1, TOMM7, TXN, TXNDC17, UQCRH, UQCRHL, UQCRQ, ZMAT2
Column: 41065_2022_252_MOESM2_ESM.xlsx-男性差异基因-DEGs_of_male
Caption: GSE63060, which included 99 AD and 60 Control in females and 46 AD and 4**2**  Additional file 2: Supplementary Data 2. List of DEGs in males

Genes (33): ANXA1, ATP5PO, COX7C, ELANE, FCER1A, HINT1, HSP90AA1, HSPE1, KLRB1, MRPL51, NKG7, PFDN5, PI3, PSMA4, RPL11, RPL17, RPL23, RPL24, RPL26, RPL31, RPL35A, RPL39, RPL7, RPS17, RPS20, RPS24, RPS25, RPS27, RPS27A, RPS3A, S100A12, S100A8, SNRPG
Column: 41065_2022_252_MOESM9_ESM.xlsx-closeness-Unnamed_1
Caption: RPS20 and PFDN5 in males were identified (Fig. 5C, D, Supplementary Data 8 and **9**)  Additional file 9: Supplementary Data 9. Degree, MNC, Radiality, Stress and Closeness were used to screen 8 overlapping hub genes in males

Genes (22): ATP5PO, CD274, COX7A2, COX7C, CTLA4, HAVCR2, HINT1, LAG3, LSM3, MCIDAS, PDCD1, PDCD1LG2, PFDN5, PSMA6, RPL31, RPL35A, RPS20, RPS27A, RPS3A, SIGLEC15, SNRPG, TIGIT
Column: 41065_2022_252_MOESM10_ESM.xlsx-Sheet_1-Statistical_analysis_of_immune_checkpoints_in_female
Caption: sum test. However, these eight genes were not differentially expressed in females (Supplementary Data **10**)  Additional file 10: Supplementary Data 10. A statistical analysis of immune checkpoint genes and 13 hub genes

Genes (113): AIF1, ANXA1, ARPC3, ATP5ME, ATP5PF, ATP5PO, ATP6V1D, ATP6V1E1, ATP6V1G1, CASP1, CD3D, CHMP5, CLC, CMTM2, COMMD6, COPS5, COX16, COX17, COX7A2, COX7B, COX7C, COXFA4, CWC15, DBI, DNAJA1, DPM1, EIF1AY, EIF3E, ENY2, ERH, FCER1A, FGFBP2, GMFG, GTF2B, GTF2H5, GZMA, HINT1, HSP90AA1, HSPE1, KDM5D, KLRB1, LDHB, LSM1, LSM3, LY96, MDH1, METAP2, MRPL22, MRPL51, MYL12B, MYL6, NDUFA1, NDUFB2, NDUFB3, NDUFS4, NDUFS5, NOP10, NSA2, PFDN5, PPIAL4A, PSMA4, PSMA6, PSMC2, RBX1, RPA3, RPF2, RPL11, RPL17, RPL21, RPL23, RPL24, RPL26, RPL31, RPL36AL, RPL39, RPS17, RPS24, RPS25, RPS27, RPS27A, RPS27L, RPS3A, RPS4Y1, RSL24D1, RWDD1, S100A12, S100A8, S100P, SARNP, SEC11A, SEM1, SF3B6, SLIRP, SLU7, SNRPG, SOD1, SRP14, SS18L2, SSB, TAX1BP1, TBCA, TEX30, TMA7, TMCO1, TOMM7, TXN, TXNDC17, UFC1, UQCRH, UQCRHL, UQCRQ, WASHC3, ZMAT2
Column: 41065_2022_252_MOESM1_ESM.xlsx-女性差异基因-DEGs_of_female
Caption: and 42 Control in males, were carried out to analyze the DEGs. We identified **1**  Additional file 1: Supplementary Data 1. List of DEGs in females

Paper: PMC9531459
